Paper: PMC9878222
Source: Rummagene, which extracts columns of genes from supplementary tables. Genes are given as human symbols even where the study used another organism, and not in the table's order.

Column: JMV-95-0.nxml--Host_proteins
Genes (11): GIGYF2 SIGMAR1 EIF4E2 RNF41 LARP1 G3BP2 RAP1GDS1 TIMM10 NUTF2 G3BP1 PABPC1
